Paper: PMC8404885
Source: Rummagene, which extracts columns of genes from supplementary tables. Genes are given as human symbols even where the study used another organism, and not in the table's order.

Column: media-1.docx-2-
Caption: and 19 moderate. This categorization was consistent with the severity separation in the NEWS (**Supplemental Figure S1**)
Genes (16): MS4A14, CLEC10A, ZNF703, CDKN1C, ZDHHC19, CD4, SOCS3, TPPP3, CSF1R, TGFBI, NR4A1, MCEMP1, SLC51A, PID1, IL18R1, NEURL1
